Paper: PMC3655843
Gene lists read by software from the paper's tables and supplementary files (Rummagene). Names were converted to human gene symbols, whatever the organism studied; row order is not kept.

Column: 1471-2407-13-234.nxml--Genotyped_SNPs
Genes (6): ATM, BRCA2, RAG1, XRCC3, XRCC4, XRCC5
